Paper: PMC12130993
Gene lists read by software from the paper's tables and supplementary files (Rummagene). Names were converted to human gene symbols, whatever the organism studied; row order is not kept.

Column: mmc1.pdf-9-LGR5; mmc2.pdf-21-LGR5
Genes (9): SMO, WNT9A, POU5F1, SHH, NANOG, TEAD1, EPCAM, AXIN2, FZD1
